Paper: PMC5516802
Source: Rummagene, which extracts columns of genes from supplementary tables. Genes are given as human symbols even where the study used another organism, and not in the table's order.

Column: npjsba20151-s4.xls-Table_2-Unnamed_1
Caption: was performed in MDA-MB-231 cells using 879 miRNAs measuring changes in 127 proteins (see **Supplementary Table 2**)  Click here for additional data file
Genes (119): AR, RPS6KB1, EEF2, WWTR1, PAK5, ERCC1, COL6A1, SYK, RAB25, CDKN1A, GAPDH, KRAS, STAT5A, DVL3, PARP1, RB1, PIK3R1, NOTCH1, SNAI2, AKT1S1, BIRC2, XRCC5, CTNNA1, BCL2L11, PRKAA1, INPP4B, PGR, FN1, XIAP, PIK3CA, CCNE1, PRKCA, PEA15, MSH6, FOXO3, MRE11, CCNB1, MSH2, SMAD1, MAPK1, SRC, KIT, NCOA3, YAP1, PTK2, ERBB2, GAB2, SMAD3, ACACA, CDH3, YBX1, SHC1, CHEK2, CTNNB1, YWHAE, TGM2, RPS6KA1, IGFBP2, RPS6, GSK3B, JUN, PTEN, RAF1, EGFR, CASP7, CASP8, IRS1, XRCC1, BCL2, PDK1, CLDN7, EEF2K, VASP, PTGS2, DIABLO, KDR, ERBB3, CDH2, MYC, PXN, XBP1, BID, BAK1, MAP2K1, RAD51, EIF4E, EIF4EBP1, CHEK1, CDKN1B, BECN1, RAD50, NOTCH3, CASP3, CAV1, SMAD4, MAPT, STAT3, CASP9, NFKB1, TP53, ANXA1, GATA3, STK11, STMN1, BAX, MAPK9, ESR1, CDH1, IGF1R, NF2, MAPK14, CCND1, PCNA, PTCH1, MAPK8, TP53BP1, LCK, MET, TSC2
